Source: Rummagene, which extracts columns of genes from supplementary tables. Genes are given as human symbols even where the study used another organism, and not in the table's order.

Genes (12): ATM, BRCA2, CYLD, KNL1, MSH3, MUTYH, NBN, NOTCH1, NUTM1, PIK3R1, SMARCB1, TBX3
Column: main.nxml-Table_1-Reported_mutations_of_prostate_BCC

Paper: PMC11925511
